Paper: PMC8102186
Source: Rummagene, which extracts columns of genes from supplementary tables. Genes are given as human symbols even where the study used another organism, and not in the table's order.

Column: 41375_2021_1242_MOESM2_ESM.docx-5-Genea; 41375_2021_1242_MOESM1_ESM.docx-5-Genea
Caption: Supplemental Information
Genes (111): ADAMTS17 AFF1 AGAP1 ALDH1B1 APLP1 ARHGAP21 ARID3A ASB5 ASCC3 ATP10D ATP5F1B ATRNL1 BCOR BCORL1 C6orf120 CACNA1E CAMK2G CCND1 CDH26 CHD3 CHD4 CHIA CLCN2 CLDN17 CLTC CREBBP CTCF DHX15 DNMT3A ECT2L EPB41L4B FAM184B GAD2 GALNT18 GATA1 GATA2 GJB1 GRIK2 H3-5 HEATR1 HPCA HSD17B1 JAK3 KANSL1 KIT KLHL30 KMT2C KRAS L3MBTL1 LARP1 LMO2 LRRC46 MACF1 MN1 MT-CYB MT-ND1 MUC17 MUC7 MYLK MYLK3 NCKAP5 NCKAP5L NCOR1 NDN NKAP NOTCH1 NRAS NRG2 OR1L3 OR1Q1 OR4A15 OR8H1 PDLIM5 PDZD4 PFAS PHLDB1 PIGC PLCE1 PRELID1 PRKAR2B PTPN11 PTPN5 RAB6A RAC2 RASL11A RNF148 RPH3AL RPL10A RTN1 SAGE1 SCN5A SLIT2 SMC3 SPATA31A1 SYCP2 TEDC2 TM9SF4 TMED6 TMEM132E TOGARAM1 TTC28 UBA2 UBE2D2 UNC5D USF2 WT1 ZC3H12A ZFAT ZNF251 ZNF365 ZNF544

Column: 41375_2021_1242_MOESM2_ESM.docx-9-Gene; 41375_2021_1242_MOESM1_ESM.docx-9-Gene
Caption: Supplemental Information
Genes (87): ADAMTS17 AGAP1 ALDH1B1 APLP1 ARHGAP21 ARID3A ASB5 ASCC3 ATP10D ATP5F1B ATRNL1 BCORL1 C6orf120 CACNA1E CAMK2G CCND1 CHD3 CHD4 CLDN17 CLTC CREBBP DHX15 ECT2L EPB41L4B FAM184B GAD2 GALNT18 GJB1 GRIK2 H3-5 HPCA JAK3 KANSL1 KIT KLHL30 KMT2C L3MBTL1 LARP1 LMO2 LRRC46 MACF1 MN1 MUC17 MUC7 MYLK MYLK3 NCKAP5 NCKAP5L NCOR1 NDN NKAP NRAS NRG2 OR1L3 OR1Q1 OR4A15 OR8H1 PDLIM5 PDZD4 PFAS PHLDB1 PIGC PLCE1 PRELID1 PTPN5 RAC2 RASL11A RNF148 RPH3AL RPL10A SAGE1 SLIT2 SPATA31A1 SYCP2 TEDC2 TM9SF4 TMED6 TMEM132E TOGARAM1 TTC28 UBE2D2 UNC5D ZC3H12A ZFAT ZNF251 ZNF365 ZNF544
